Paper: PMC12018418
Gene lists read by software from the paper's tables and supplementary files (Rummagene). Names were converted to human gene symbols, whatever the organism studied; row order is not kept.

Column: Table1.xlsx-Table_S2-Table_S2_Bile_acid_metabolism_related_genes
Genes (112): ABCA1, ABCA2, ABCA3, ABCA4, ABCA5, ABCA6, ABCA8, ABCA9, ABCD1, ABCD2, ABCD3, ABCG4, ABCG8, ACSL1, ACSL5, AGXT, AKR1D1, ALDH1A1, ALDH8A1, ALDH9A1, AMACR, APOA1, AQP9, AR, ATXN1, BBOX1, BCAR3, BMP6, CAT, CH25H, CROT, CYP27A1, CYP39A1, CYP46A1, CYP7A1, CYP7B1, CYP8B1, DHCR24, DIO1, DIO2, EFHC1, EPHX2, FADS1, FADS2, FDXR, GC, GCLM, GNMT, GNPAT, GSTK1, HACL1, HAO1, HSD17B11, HSD17B4, HSD17B6, HSD3B1, HSD3B7, IDH1, IDH2, IDI1, ISOC1, KLF1, LCK, LIPE, LONP2, MLYCD, NEDD4, NPC1, NR0B2, NR1H4, NR1I2, NR3C2, NUDT12, OPTN, PAOX, PECR, PEX1, PEX11A, PEX11G, PEX12, PEX13, PEX16, PEX19, PEX26, PEX6, PEX7, PFKM, PHYH, PIPOX, PNPLA8, PRDX5, PXMP2, RBP1, RETSAT, RXRA, RXRG, SCP2, SERPINA6, SLC23A1, SLC23A2, SLC27A2, SLC27A5, SLC29A1, SLC35B2, SLC67A1, SLCO1A2, SOAT2, SOD1, SULT1B1, SULT2B1, TFCP2L1, TTR

Column: Table1.xlsx-Table_S2-Unnamed_1
Genes (16): ACOX2, AKR1C4, AKR1D1, AMACR, BAAT, CH25H, CYP27A1, CYP39A1, CYP46A1, CYP7A1, CYP7B1, CYP8B1, HSD17B4, HSD3B7, SCP2, SLC27A5

Column: Table1.xlsx-Table_S2-Unnamed_2
Genes (50): ABCB11, ABCD3, ACAA1, ACOT8, ACOX2, AKR1C1, AKR1C4, AKR1D1, AMACR, ARV1, ATP8B1, BAAT, CES1, CYP27A1, CYP39A1, CYP46A1, CYP7A1, CYP7B1, CYP8B1, ERRFI1, FGF19, FGFR4, GBA2, HSD17B10, HSD3B7, KIT, LEP, MALRD1, NPC1, NR1D1, NR1H4, NR5A2, OSBP, OSBPL1A, OSBPL2, OSBPL3, OSBPL6, OSBPL7, OSBPL9, PANK2, PROX1, SCP2, SIRT1, SLC27A2, SLC27A5, STAR, STARD4, SULT2A1, UGT2A1, UGT2A2

Column: Table1.xlsx-Table_S2-Unnamed_3
Genes (44): ABCB11, ABCC3, ACOT8, ACOX2, AKR1C1, AKR1C2, AKR1C3, AKR1C4, AKR1D1, ALB, AMACR, BAAT, CH25H, CYP27A1, CYP39A1, CYP46A1, CYP7A1, CYP7B1, CYP8B1, FABP6, HSD17B4, HSD3B7, NCOA1, NCOA2, NR1H4, OSBP, OSBPL1A, OSBPL2, OSBPL3, OSBPL6, OSBPL7, OSBPL9, RXRA, SCP2, SLC10A1, SLC10A2, SLC27A2, SLC27A5, SLC51A, SLC51B, SLCO1A2, SLCO1B1, SLCO1B3, STARD5

Column: Table1.xlsx-Table_S2-Unnamed_4; Table1.xlsx-Table_S2-Unnamed_5
Genes (196): ABCA1, ABCA2, ABCA3, ABCA4, ABCA5, ABCA6, ABCA8, ABCA9, ABCB1, ABCB11, ABCB4, ABCC11, ABCC2, ABCC3, ABCC4, ABCD1, ABCD2, ABCD3, ABCG4, ABCG5, ABCG8, ACAA1, ACOT8, ACOX2, ACSL1, ACSL5, AGXT, AKR1C1, AKR1C2, AKR1C3, AKR1C4, AKR1D1, ALB, ALDH1A1, ALDH8A1, ALDH9A1, AMACR, APOA1, AQP9, AR, ARV1, ATP8B1, ATXN1, BAAT, BBOX1, BCAR3, BMP6, CASR, CAT, CEACAM1, CES1, CH25H, CIDEB, CROT, CYP27A1, CYP39A1, CYP3A4, CYP46A1, CYP7A1, CYP7B1, CYP8B1, DGAT2, DHCR24, DIO1, DIO2, EFHC1, EPHX2, FABP1, FABP6, FADS1, FADS2, FDXR, FGF19, FGFR4, FXR1, GBA2, GC, GCLM, GNMT, GNPAT, GPBAR1, GSTK1, HACL1, HAMP, HAO1, HSD17B10, HSD17B11, HSD17B4, HSD17B6, HSD3B1, HSD3B7, IDH1, IDH2, IDI1, ISOC1, KCNMB1, KIT, KLF1, LCK, LDLR, LEP, LIPE, LONP2, MALRD1, MAPK1, MAPK3, MLYCD, NAPEPLD, NCOA1, NCOA2, NEDD4, NHERF1, NPC1, NR0B2, NR1D1, NR1H4, NR1I2, NR1I3, NR3C2, NR5A2, NUDT12, OPTN, OSBP, OSBPL1A, OSBPL2, OSBPL3, OSBPL6, OSBPL7, OSBPL9, PANK2, PAOX, PECR, PEX1, PEX11A, PEX11G, PEX12, PEX13, PEX16, PEX19, PEX26, PEX6, PEX7, PFKM, PHYH, PIPOX, PLA2G1B, PNPLA8, PRDX5, PRKAA1, PROX1, PTGIS, PXMP2, PYGL, RBP1, RETSAT, RXRA, RXRG, SCP2, SERPINA6, SIRT1, SLC10A1, SLC10A2, SLC10A3, SLC10A4, SLC10A5, SLC10A6, SLC10A7, SLC23A1, SLC23A2, SLC27A2, SLC27A5, SLC29A1, SLC35B2, SLC51A, SLC51B, SLC67A1, SLCO1A2, SLCO1B1, SLCO1B3, SLCO1C1, SLCO2B1, SOAT2, SOD1, STAR, STARD4, STARD5, SULT1B1, SULT2A1, SULT2B1, TFCP2L1, TNF, TTR, UGT1A3, UGT2A1, UGT2A2, VDR

Column: Table1.xlsx-Table_S3-Table_S3_Fatty_acid_metabolism_related_genes
Genes (92): ABCD1, ABCD2, ACAA1, ACAA2, ACACA, ACACB, ACAD9, ACADL, ACADM, ACADS, ACADSB, ACADVL, ACAT1, ACAT2, ACLY, ACOT1, ACOT2, ACOT4, ACOT7, ACOX1, ACOX3, ACSBG1, ACSBG2, ACSL1, ACSL3, ACSL4, ACSL5, ACSL6, ACSM1, ACSM2A, ACSM2B, ACSM3, ACSM4, ACSS1, ACSS2, ACSS3, ADH1A, ADH1B, ADH1C, ADH4, ADH5, ADH6, ADH7, ALDH1B1, ALDH2, ALDH3A2, ALDH7A1, ALDH9A1, CPT1A, CPT1B, CPT1C, CPT2, CRAT, CROT, CYP4A11, CYP4A22, ECHS1, ECI1, ECI2, EHHADH, ELOVL1, ELOVL2, ELOVL3, ELOVL4, ELOVL5, ELOVL6, ELOVL7, ETFA, ETFB, ETFDH, FASN, GCDH, HACD1, HACD2, HACD3, HACD4, HADH, HADHA, HADHB, HSD17B10, HSD17B12, MCAT, MECR, OLAH, OXSM, PEX11G, PEX13, PEX14, PPT1, PPT2, SLC25A20, TECR

Column: Table1.xlsx-Table_S5-Table_S5_Upregulated_genes_of_BAM_activity; Table1.xlsx-Table_S5-Unnamed_7
Genes (255): ABI3, ABRACL, ACAA1, ACTB, ACTG1, ACTR3, ADGRE5, AGTRAP, AIF1, ALDH9A1, ALDOA, ANXA1, ANXA2, ANXA5, APBB1IP, APMAP, APOBEC3G, AQP3, ARHGDIB, ARL4C, ARL6IP5, ARPC2, ARPC5, ARRB2, ATG3, ATP1A1, ATP5F1B, ATP5F1C, ATP5MC3, B2M, BIN2, C12orf75, CALM1, CALR, CAP1, CAPN2, CAPZB, CARD16, CASP1, CAT, CCND3, CD2, CD247, CD27, CD3D, CD3E, CD3G, CD5, CD6, CD63, CD7, CD99, CDC25B, CDC42EP3, CDK2AP2, CFL1, CISD3, CKLF, CLIC1, CORO1A, COTL1, COX5A, COX8A, CST7, CSTB, CTSC, CTSW, DDOST, DENND2D, DHRS7, DOK2, DSTN, DUSP1, EMP3, ENO1, EVL, FCER1G, FGR, FLT3LG, FTL, FXR1, FYB1, GAPDH, GBP2, GIMAP4, GIMAP7, GLIPR2, GLRX, GMFG, GNG2, GNG5, GSTK1, GUK1, GYG1, GYPC, GZMM, H2AZ1, H3-3B, HCST, HLA-A, HLA-C, HMGB2, HMOX2, HSD17B10, HSD17B11, HSP90AA1, HSP90B1, HSPA5, HSPA8, IDH2, IDI1, IER2, IFITM1, IFITM2, IFITM3, IL10RA, IL32, IL7R, IRF1, ISG15, ITGB1, ITGB2, ITGB7, ITM2A, ITM2B, JPT1, LAT, LCK, LCP1, LCP2, LDHA, LDHB, LEF1, LEPROTL1, LGALS1, LIME1, LITAF, LMAN2, LY6E, MBP, MT2A, MVP, MYDGF, MYL12A, MYL12B, MYL6, MYO1F, NCOR2, NDFIP1, NDUFA12, NDUFB2, NHERF1, NINJ1, NKG7, NOSIP, NUCB1, NUCB2, OPTN, OSTF1, P4HB, PCBP1, PDIA3, PDIA6, PEX16, PFN1, PGAM1, PGD, PGK1, PIM1, PLAAT4, PLEK, PPA1, PPIB, PPP1CA, PPP1R18, PPP2R5C, PRDX2, PRDX5, PRELID1, PRF1, PRKCH, PRMT2, PSAP, PSMA5, PSMA6, PSMA7, PSMB9, PSME1, PSME2, PYCARD, RAB5IF, RAC2, RAP1B, RHOA, RHOG, RNF149, S100A10, S100A11, S100A4, S100A6, S100A8, S100A9, SAMHD1, SAT1, SCP2, SDF2L1, SEC11C, SEC61B, SELENOW, SELPLG, SERPINB1, SH3BGRL3, SH3BP1, SIGIRR, SKAP1, SLC25A3, SLC2A3, SLFN5, SOD1, SOD2, SPN, SRGN, SSR3, STAT1, STXBP2, SUB1, TALDO1, TAP1, TCF7, TIMP1, TKT, TMSB4X, TNFRSF1A, TPI1, TPM3, TPST2, TSPAN14, TSPO, TUBA1A, TUBA1B, TUBB, TWF2, TXN, TYROBP, UBE2L6, UPP1, VAMP5, VIM, VSIR, WDR1, XBP1, YWHAB, ZAP70, ZFP36, ZYX

Column: Table1.xlsx-Table_S6-Table_S6_Upregulated_genes_of_FAM_activity; Table1.xlsx-Table_S6-Unnamed_7
Genes (120): ACAA1, ACADM, ACADVL, ACTB, ACTG1, ADH5, AIF1, ALDH9A1, ALDOA, ANXA1, ANXA2, ANXA5, AQP3, ARHGDIB, ARPC2, ATP5F1A, ATP5F1B, ATP5F1C, ATP5MC3, ATP5PB, BTF3, CALM1, CALR, CD27, CD3E, CD7, CD99, CHCHD2, CLIC1, COTL1, COX5A, CTSB, CTSC, CTSW, DDOST, ECHS1, EEF1A1, ELOVL1, ELOVL5, ENO1, ETFA, ETFB, GAPDH, GIMAP4, GRN, GSTP1, GYPC, H2AZ1, H4C3, HACD4, HADHA, HADHB, HIGD2A, HSD17B10, HSP90AA1, HSP90B1, HSPA5, HSPA8, HSPD1, IDH2, IL32, ITGB2, KDELR2, LCK, LDHA, LDHB, LGALS1, LY6E, MT2A, MYDGF, NPM1, NUCB2, OSTC, P4HB, PABPC1, PDIA4, PDIA6, PFN1, PGAM1, PGK1, PKM, PLAAT4, PPA1, PPIA, PPIB, PPT1, PRDX1, PRDX2, PRDX3, PRELID1, PSAP, PSMA5, PSME2, RAC2, RAN, RHOA, RNH1, RPLP0, RPS26, RPS4Y1, S100A10, S100A4, SDF2L1, SEC11C, SEC61B, SLC25A3, SLC25A5, SSR3, SSR4, STMN1, SUB1, TECR, TIMP1, TKT, TPI1, TUBA1B, TUBB, VIM, XBP1, YWHAB

Column: Table1.xlsx-Table_S7-Unnamed_1
Genes (396): AAK1, ABI3, ABLIM1, ABRACL, ACAP1, ACTB, ACTG1, ACTN1, ACTN4, ACTR3, ADD3, ADGRE5, ADSL, ADTRP, AHNAK, AKTIP, ALKBH7, ANKRD55, ANP32B, ANXA1, ANXA2, ANXA2R, ANXA5, APBA2, APBB1, APOBEC3G, AQP3, ARF1, ARF5, ARHGDIA, ARL6IP5, ARMH1, ARPC2, ARPC3, ARPC5L, ATM, ATP1A1, ATP1B3, ATP5F1B, ATP5F1C, ATP5MC3, ATP5PB, ATP5PF, ATP6V0E2, B2M, BCAP31, BCL11B, BEX3, BIN2, BNIP3, BSG, BST2, C12orf75, CALHM2, CALM1, CALR, CAMK4, CAP1, CAPN2, CAPZB, CARD16, CAST, CCL5, CCR7, CD2, CD247, CD27, CD28, CD300A, CD3D, CD3E, CD3G, CD4, CD40LG, CD5, CD58, CD6, CD63, CD7, CD96, CD99, CDC25B, CDK2AP2, CFL1, CFLAR, CHCHD2, CISH, CLIC1, CORO1A, COX5A, COX6A1, COX6C, COX7A2, COX8A, COXFA4, CST7, CTSC, CTSW, CX3CR1, CXCR3, CYBA, CYLD, CYTIP, DAD1, DBI, DCTN3, DDOST, DEF6, DENND2D, DGKA, DHRS7, DNAJB1, DOK2, DPP4, DRAP1, DSTN, DUSP2, DYNLL1, EEIG1, EFHD2, EMP3, EPB41, EPHX2, ETS1, EVL, FAM107B, FBLN5, FCER1G, FCGR3A, FERMT3, FGR, FKBP11, FLNA, FLT3LG, FYB1, G6PD, GAPDH, GATA3, GBP5, GHITM, GIMAP1, GIMAP2, GIMAP4, GIMAP5, GIMAP6, GIMAP7, GLIPR2, GNG5, GPR171, GSN, GSTK1, GSTP1, GUK1, GYG1, GYPC, GZMA, GZMM, H2AZ1, H3-3A, H3-3B, HCST, HLA-A, HLA-B, HLA-C, HMOX2, HSP90AA1, HSP90B1, HSPA5, HSPA8, HSPB1, ICOS, IDH2, IFI27L2, IFITM1, IFITM2, IFITM3, IL10RA, IL32, IL6ST, IL7R, INPP4B, IPCEF1, IQGAP1, IQGAP2, IRF1, ITGA6, ITGB1, ITGB2, ITK, ITM2A, JPT1, KIF2A, KLF6, KLRB1, KLRD1, KLRG1, LAT, LCK, LCP1, LCP2, LDHA, LDHB, LDLRAP1, LEF1, LEPROTL1, LGALS1, LGALS3BP, LIME1, LINS1, LITAF, LMAN2, LRRFIP1, LRRN3, LSP1, LY6E, LYAR, M6PR, MAL, MATK, MCUB, MDH2, MFNG, MGAT4A, MLLT3, MSN, MT1X, MYC, MYDGF, MYL12A, MYL12B, MYL6, MYO1F, MYO1G, NCOR2, NDFIP1, NDUFA12, NDUFA6, NDUFB2, NDUFB4, NDUFB7, NELL2, NHERF1, NKG7, NOSIP, NUCB2, OLFM2, OPTN, OSTF1, OXNAD1, P4HB, PASK, PAXX, PBXIP1, PCED1B, PDE3B, PDIA3, PDIA6, PFN1, PGAM1, PGK1, PIK3IP1, PIM1, PIM2, PITPNC1, PLAAT4, PLCG1, PLEK, PLEKHB1, PLSCR3, PPA1, PPIB, PPM1G, PPP1CA, PPP1R18, PPP1R2, PRDX2, PRDX5, PRELID1, PRF1, PRKCH, PRKCQ, PRMT2, PSMA5, PSMA6, PSMA7, PSMB1, PSMB10, PSMB2, PSMB8, PSMB9, PSMD8, PSME1, PSME2, PTGER2, PYCARD, RAP1B, RBL2, RCAN3, REEP5, REXO2, RGCC, RGS10, RHOA, RHOG, RPN2, S100A10, S100A11, S100A4, S100A6, SAMD3, SAP18, SARAF, SATB1, SCML4, SDF2L1, SEC11C, SEC61B, SEC61G, SELENOW, SELPLG, SEPTIN1, SERINC5, SERPINB1, SFXN1, SH2D1A, SH2D2A, SH3BGRL3, SH3BP1, SH3YL1, SIGIRR, SIRPG, SKAP1, SLC25A3, SLFN5, SOD1, SPN, SPOCK2, SRGN, SSR3, SSR4, STING1, STMN3, SUB1, SUSD3, TACC3, TAP1, TBC1D4, TBCB, TC2N, TCEA3, TCF7, TECR, TESPA1, TGFB1, THEM4, THEMIS, TLN1, TMBIM6, TMC8, TMED9, TMEM123, TMEM204, TMEM50A, TMEM59, TMIGD2, TNFRSF25, TNIK, TPI1, TPM3, TPM4, TPST2, TPT1, TRABD2A, TRAF3IP3, TRAT1, TUBA1B, TUFM, TWF2, TXK, TXN, TYROBP, UBASH3A, UBB, UBC, UBE2L6, UFC1, UQCRB, UQCRFS1, VDAC1, VIM, WDR1, XBP1, YWHAB, YWHAQ, ZAP70, ZYX

Column: Table1.xlsx-Table_S8-Table_S8_Up_BAM_FAM_hdWGCNA_genes
Genes (65): ACTB, ACTG1, ANXA1, ANXA2, ANXA5, AQP3, ARPC2, ATP5F1B, ATP5F1C, ATP5MC3, CALM1, CALR, CD27, CD3E, CD7, CD99, CLIC1, COX5A, CTSC, CTSW, DDOST, GAPDH, GIMAP4, GYPC, H2AZ1, HSP90AA1, HSP90B1, HSPA5, HSPA8, IDH2, IL32, ITGB2, LCK, LDHA, LDHB, LGALS1, LY6E, MYDGF, NUCB2, P4HB, PDIA6, PFN1, PGAM1, PGK1, PLAAT4, PPA1, PPIB, PRDX2, PRELID1, PSMA5, PSME2, RHOA, S100A10, S100A4, SDF2L1, SEC11C, SEC61B, SLC25A3, SSR3, SUB1, TPI1, TUBA1B, VIM, XBP1, YWHAB

Column: Table1.xlsx-Table_S9-Table_S9_Genes_for_further_analysis
Genes (61): ACTB, ACTG1, ANXA1, ANXA2, ANXA5, AQP3, ARPC2, CALM1, CALR, CD27, CD3E, CD7, CD99, CLIC1, COX5A, CTSC, CTSW, DDOST, GAPDH, GIMAP4, GYPC, H2AZ1, HSP90AA1, HSP90B1, HSPA5, HSPA8, IDH2, IL32, ITGB2, LCK, LDHA, LDHB, LGALS1, LY6E, NUCB2, P4HB, PDIA6, PFN1, PGAM1, PGK1, PLAAT4, PPA1, PPIB, PRDX2, PRELID1, PSMA5, PSME2, RHOA, S100A10, S100A4, SDF2L1, SEC11C, SEC61B, SLC25A3, SSR3, SUB1, TPI1, TUBA1B, VIM, XBP1, YWHAB

Column: Table1.xlsx-Table_S12-Table_S12_Genes_identified_by_seven_machine_learning_algorithms
Genes (12): CALM1, CLIC1, CTSW, GYPC, HSPA5, HSPA8, IDH2, ITGB2, PLAAT4, PPA1, PPIB, VIM

Column: Table1.xlsx-Table_S12-Unnamed_3
Genes (22): AQP3, CALM1, CALR, CD7, CLIC1, COX5A, DDOST, GAPDH, GIMAP4, GYPC, HSPA5, HSPA8, ITGB2, LCK, NUCB2, PFN1, PLAAT4, PPA1, PPIB, S100A4, VIM, YWHAB

Column: Table1.xlsx-Table_S12-Unnamed_5
Genes (30): ACTB, ACTG1, ANXA1, ARPC2, CD27, CD3E, CD7, CLIC1, COX5A, CTSC, CTSW, GAPDH, HSPA5, HSPA8, IL32, ITGB2, LCK, LDHA, LDHB, LGALS1, PGK1, PLAAT4, PPA1, PRDX2, PRELID1, RHOA, S100A4, SLC25A3, TPI1, VIM

Column: Table1.xlsx-Table_S12-Unnamed_7
Genes (12): ARPC2, CD3E, CD7, CLIC1, CTSW, GAPDH, IL32, ITGB2, LCK, PPA1, S100A4, VIM

Column: Table1.xlsx-Table_S12-Unnamed_9
Genes (10): CD27, CD3E, CLIC1, CTSW, GAPDH, ITGB2, PPA1, S100A4, SLC25A3, VIM

Column: Table1.xlsx-Table_S12-Unnamed_11
Genes (18): CD3E, CD7, CLIC1, CTSW, DDOST, GAPDH, GYPC, HSPA5, HSPA8, IL32, ITGB2, P4HB, PLAAT4, PRDX2, RHOA, SDF2L1, SLC25A3, VIM

Column: Table1.xlsx-Table_S12-Unnamed_13
Genes (30): ACTG1, ANXA5, AQP3, ARPC2, CALR, CD27, CD3E, CD7, CLIC1, CTSC, CTSW, DDOST, GAPDH, GYPC, HSP90B1, HSPA5, HSPA8, IL32, ITGB2, LCK, LGALS1, PLAAT4, PRDX2, PSMA5, PSME2, S100A4, SDF2L1, SUB1, TUBA1B, VIM
